Paper: PMC7726430
Gene lists read by software from the paper's tables and supplementary files (Rummagene). Names were converted to human gene symbols, whatever the organism studied; row order is not kept.

Column: fonc-10-535665.nxml--Target_genes
Caption: However, studies of microRNA-**3**  MiR-381 participated in multiple cellular processesJARID1BWEE1UBE2CFYNMDR1Inhibitor of differentiation 1 (ID1)VEGF-CVEGFAXIAPLRH-1CD1CADAR1NEFLLRRC4
Genes (10): FYN, NEFL, LRRC4, CD1C, VEGFA, XIAP, KDM5B, WEE1, UBE2C, ADAR
